Source: Rummagene, which extracts columns of genes from supplementary tables. Genes are given as human symbols even where the study used another organism, and not in the table's order.

Genes (29): ATM, ATR, KMT2C, PIK3CA, BCL2L12, CARD11, POLD1, FANCM, RB1, ESR1, NF1, SMARCB1, SDHB, JAK1, CREBBP, AURKC, PIK3R2, PPP2R1A, CYP2C9, TBX3, BRCA2, NOTCH1, MGA, VHL, BRCA1, STAT3, RUNX1T1, EGFR, TP53
Column: v1.xml-TABLE_1-Gene

Paper: PMC13623062
